Paper: PMC8088080
Source: Rummagene, which extracts columns of genes from supplementary tables. Genes are given as human symbols even where the study used another organism, and not in the table's order.

Column: main.pdf-1-TFs_among
Genes (6): EGFR, IRF8, MYD88, SPI1, TLR2, TLR4

Column: main.pdf-1-TGs_in
Genes (17): CCL5, CD40, CSF2RA, CSF3R, CXCL1, CXCL2, CXCL3, CXCL8, IFIT3, IL10, IL18, IL1B, ITGAM, ITGAX, ITGB2, TLR3, TNF

Column: main.pdf-2-TGs_in_COVID19
Genes (15): CCL5, CD40, CSF2RA, CSF3R, CXCL1, CXCL2, CXCL3, CXCL8, IFIT3, IL10, IL18, IL1B, ITGAM, TLR3, TNF

Column: mmc1.xlsx-Sheet1-Supplementary_File_S1-_DEGs_for_atherosclerosis_and_COVID-19_log2FC_1_adj_P_0_05
Caption: Multimedia component 1
Genes (170): ACADL, ACP5, ACTN2, ADAMDEC1, ADAP2, ADORA3, AIF1, ALOX5, ALOX5AP, ANGPTL1, ANPEP, APCDD1, APOC1, APOE, AQP9, ARHGAP30, BCAT1, BTC, C1QA, C1QB, C1QC, C3AR1, C3orf70, C5AR1, CAB39L, CAPG, CCDC146, CCL18, CCL3, CCL3L3, CCL5, CCR1, CD14, CD163, CD300A, CD36, CD37, CD52, CD53, CD68, CD74, CD83, CD84, CFL2, CLEC5A, CNN1, CNTN1, CNTN4, CORO1A, COXFA4L3, CPVL, CSF1R, CTSB, CTSC, CTSS, CXCL14, CXCL16, CXCR4, CYBA, CYBB, DENND2D, DOCK2, DOCK8, DOK3, EMILIN2, EVI2A, EVI2B, F13A1, FABP5, FAM20A, FBP1, FCGBP, FCGR2A, FERMT3, FYB1, GMFG, GPR34, HAVCR2, HCK, HCLS1, HK2, HLA-DMA, HLA-DMB, HLA-DPA1, HLA-DPB1, HLA-DQA1, HLA-DQB1, HLA-DRA, HLA-DRB1, HLA-DRB4, HLA-DRB5, HS3ST2, IFI30, IL10RA, IL1RN, IL7R, IRF8, ITGA4, ITGAM, ITGAX, ITGB2, KCNJ5, KCNK17, KCNMA1, LAIR1, LAPTM5, LCP2, LGR6, LIPA, LY86, LY96, LYN, MAFB, MARCKS, MARCO, MMP12, MMP9, MS4A4A, MS4A6A, MS4A7, MSR1, MXRA5, MYO1F, MYOCD, NEXN, NPL, NTN1, P2RX7, PAG1, PDE8B, PIK3AP1, PLA2G2A, PLA2G7, PLD5, PLTP, POU2AF1, PRUNE2, PTGER4, PYCARD, RALA, RBP4, REEP1, RGS1, RGS5, RNASE1, RNASE6, RNASET2, SCD, SERPINA1, SH3BGR, SLA, SLAMF8, SLC11A1, SLC1A3, SLC22A3, SLC2A5, SLCO2B1, SLMAP, SMPDL3A, SNX10, SPP1, ST8SIA4, SYK, THY1, TLR2, TREM1, TYROBP, UCP2, VMO1, VSIG4

Column: mmc1.xlsx-Sheet1-Unnamed_1
Caption: Multimedia component 1
Genes (97): ADAM8, APOBEC3A, BCL2A1, BIRC3, BST2, C1QTNF1, C3, CCL20, CD36, CEACAM7, CFB, COXFA4L3, CSF2, CSF3, CXCL1, CXCL10, CXCL14, CXCL2, CXCL3, CXCL5, CXCL6, CYP4F3, DDIT4L, DNAH9, EDN1, EPSTI1, FAM131B, FOXN1, GBP5, HBEGF, HEPHL1, ICAM1, IFI27, IFI44L, IFI6, IFITM1, IGFL1, IL16, IL17C, IL1A, IL1B, IL2RB, IL32, IL36G, INHBA, IRF7, ITGB2, KLHDC7B, KRT4, LGI3, LIF, MAFF, MAP2K6, MAP7D2, MMP9, MRGPRX3, MSC, MX1, MX2, OAS2, OAS3, PDGFB, PDZK1IP1, PI3, POU2AF1, PTPRQ, RBM20, RHCG, RND1, S100A12, S100A7, S100A7A, SAA1, SAA2, SEMA6D, SERPINA3, SLC10A5, SLC15A3, SLC26A9, SOD2, SPOCK3, SPRR2A, SPRR2D, SPRR2E, SPRR2F, SYNGR3, SYT8, TMT1A, TNFAIP2, TNFAIP3, TNFSF14, TNIP1, TNIP3, TNNI2, VNN1, XAF1, ZC3H12A
